Paper: PMC11490109
Source: Rummagene, which extracts columns of genes from supplementary tables. Genes are given as human symbols even where the study used another organism, and not in the table's order.

Column: 12864_2024_Article_10852.nxml-Table_4-eGene
Genes (17): CNN2, DCHS1, ETNK2, HACD4, HTR6, KBTBD4, KCNE1, MADCAM1, MTCH2, NDUFS3, NVL, PDGFRA, PLEKHG1, POLR1H, POLR3B, SH3BP5L, TMEM192

Column: 12864_2024_10852_MOESM1_ESM.docx-0-Gene
Genes (5): CSN3, GPX5, PLA2G2A, PPP1R14C, TRIM21

Column: 12864_2024_10852_MOESM6_ESM.xlsx-Sheet1-Unnamed_9
Genes (18): AP4S1, COA7, CTNNA1, DGKG, FAF1, GRIP1, METTL2A, MOXD1, MZB1, NABP1, NT5DC3, PASK, PLIN4, RASSF3, SLC26A3, TMEM106A, TMEM222, ZC3H7B
